Paper: PMC9939147
Source: Rummagene, which extracts columns of genes from supplementary tables. Genes are given as human symbols even where the study used another organism, and not in the table's order.

Column: CAM4-12-3276-s006.xlsx-Sheet1-The_423_genes_analyzed_in_the_follow_assay
Caption: in group OXA_No‐responder alone were selected via Venn (Figure 1C, listed in Supplementary Table **S4**)  Table S4  Click here for additional data file
Genes (366): AADAT, ABCD3, ABHD2, ABI2, ACSS2, ACTN1, AFG3L2, AGPAT5, AHSA1, AMIGO2, ANKRD18A, ANP32E, ANXA1, AOAH, AP1S3, APP, ARHGAP29, ARHGEF3, ARL17B, ARPIN-AP3S2, ATP10B, ATP1B3, ATP2C2, ATP6V0A1, AXIN2, B2M, B4GALT6, BAG6, BAZ2B, BCLAF3, BLTP1, BMAL2, BMP2K, BMP3, BMP4, BSCL2, C1QBP, C1orf198, C1orf21, C3orf52, C4orf46, CA9, CAB39, CALCOCO2, CAPG, CAPNS1, CARHSP1, CAST, CCDC102B, CCDC144A, CCDC186, CCDC91, CCHCR1, CCL14, CCNL1, CD2AP, CD52, CDC42SE1, CDH17, CDH3, CDHR1, CEACAM5, CEMIP, CES2, CFAP44, CFHR1, CHMP2B, CKMT1B, CNST, COMMD1, CSNK2A3, CTAGE9, CTNND1, CTSB, CTSC, CTSS, CYB5R3, CYCS, CYTH1, CYTH2, DCAF16, DCBLD2, DCPS, DCTN6, DDRGK1, DGKA, DHRS11, DHX40, DNAJC10, DOCK10, DPYSL2, DRAM1, DYNLT3, E2F5, EAPP, EEF1D, EHBP1, EIF2B2, EIF3F, EIF4G3, EMC4, EPHX2, EPS8, ERBIN, ERV3-1, ESCO2, ETFDH, ETV4, F2RL1, FABP6, FADS1, FAM174C, FAS, FAT1, FBXO34, FDPS, FMO5, GALNT12, GBP3, GCC2, GLIPR1, GNA11, GNA13, GNAI2, GOLGA4, GOLIM4, GPAT4, GPR15LG, GPR180, GRAMD1C, GUCY2C, H1-5, H2AC16, H3C15, H3C2, HAS2, HDAC1, HDDC2, HLA-A, HMGCS2, HMGN5, HNF4G, HNRNPUL1, HOMER1, HOXB6, HOXB8, HOXB9, HRCT1, HSPA4L, IDH3G, IFI6, IL2RG, IL33, ILF3, IMP4, INTS10, INTS6L, IQGAP2, IRF1, KDM7A, KIFC1, KLK6, KMT2E, KMT5B, KNSTRN, KRT18, KRTAP4-9, KTN1, LDAH, LGALS3, LGALS4, LGALS9C, LGALSL, LGR4, LIPH, LRRC40, LRRFIP2, LRRN1, LUC7L3, MACIR, MAOA, MAP3K13, MAP4K4, MAPDA, MCL1, MCM3, MCM4, MCOLN2, MED27, MEF2C, MEP1A, METAP2, MMP2, MMP7, MOB3B, MPC1, MRFAP1, MRGBP, MRPS7, MSX2, MT-CO1, MT-CO2, MT-CO3, MT-ND1, MT-ND3, MT-ND4, MT-ND5, MTM1, MYO1D, NADK2, NBN, NDC1, NDUFS2, NEO1, NETO2, NIF3L1, NKTR, NPAT, NPEPPS, NPIPB5, NPSR1, NRP2, NT5E, NUCLEOLIN, NUP107, NUP88, OLA1, ORC1, P3H2, PAFAH1B2, PARD3, PAWR, PCF11, PCGF6, PCYT1A, PDE8A, PGAM4, PGM2L1, PIK3R3, PIP5K1B, PITPNC1, PKN2, PKP4, PLEKHM3, PLK1, PLK2, PLK4, PLS1, PNISR, PODXL, POLR2J3, PPIB, PPM1G, PPP1R7, PPP4C, PRC1, PRMT5, PSG3, PTMS, PTP4A1, PTPRC, PTPRR, PYROXD1, RAB9A, RABEP1, RAD51, RANBP1, RAP1B, RBBP8, RBM24, RBP5, RCC2, REG4, RELCH, RETREG1, RHOBTB3, RNPC3, RPL26L1, RPS6KA6, RSRC2, RSRP1, SAA1, SATB2, SEMA3C, SERPINB5, SFSWAP, SFTA2, SGK2, SIRAL1, SLC20A1, SLC25A51, SLC2A1, SLC2A13, SLC35A3, SLC35F2, SLC41A2, SLC46A3, SLC51B, SMC5, SMG1, SMS, SOS2, SPCS3, SPPL2A, SPTLC2, SSRP1, STBD1, STC1, STK38, STX19, STXBP5, SUCO, SULT1C2, TBCA, TCF12, TCIM, TDP2, TGFB2, THRB, TIGAR, TIMM50, TJP1, TLCD4, TMBIM4, TMF1, TMX1, TMX4, TNFSF10, TNS4, TPD52, TPGS2, TPMT, TRIM31, TSPAN5, TUBA1A, TXNIP, TYW1B, TYW3, UBR2, UBR7, UFSP2, UQCRC2, VIPR1, VPS13A, VTI1A, WASL, WDR43, WSB1, XRN1, YWHAH, ZBTB20, ZBTB25, ZBTB34, ZFP36L1, ZNF326, ZNF43, ZNF439, ZNF626, ZNF789, ZNF813, ZNF823, ZNF860, ZNF91, ZRANB2, ZSWIM6, ZZEF1
